Paper: PMC8602356
Source: Rummagene, which extracts columns of genes from supplementary tables. Genes are given as human symbols even where the study used another organism, and not in the table's order.

Column: Table1.XLSX-Tabelle1-Supplemetal_Table_1_Patient_Charateristics
Caption: Click here for additional data file
Genes (10): C12orf57, C2, C3, C4A, C5, C6, C7, C9, PLAC8, SUPT20H
